Paper: PMC7566028
Gene lists read by software from the paper's tables and supplementary files (Rummagene). Names were converted to human gene symbols, whatever the organism studied; row order is not kept.

Column: 12967_2020_2509_MOESM4_ESM.xlsx-logFC-x
Caption: disorder involving in the outcome of glioblastoma, RNAseq data (173 samples) and phenotype-survival data (6**4**)  Additional file 4: Table S3. Differentially expressed genes between high and low LTBP1 expression group
Genes (604): ABCA13, ABCB1, ABCC1, ABCC9, ABCF3, ACE, ACSM1, ADAMTS16, ADCY3, ADCY7, ADCYAP1, ADCYAP1R1, ADH1B, ADIPOQ, ADM, ADORA1, ADORA2A, ADRA2A, ADRA2C, ADRB2, ADRB3, AGPAT4, AGT, AHR, AK8, AKAP12, AKR1C1, AKT1, ALB, ALDH2, ALG3, AMH, AMPD2, AMPH, ANK3, ANKFY1, ANKK1, ANKRD27, AP2M1, APOE, APP, AR, ARHGEF37, ARRB2, ARTN, ASB1, ASIC1, ASMT, ATP1A1, ATP1A3, ATXN1, ATXN7L2, AVP, AVPR1A, AVPR1B, BACE2, BAIAP3, BCL9, BDNF, BICC1, BMAL1, BMP2, BMP7, BRCA2, C19orf12, C3orf70, C9orf72, CACNA1C, CACNA2D1, CALML4, CAMK2D, CAMK2N2, CAMK4, CAMP, CAT, CAVIN2, CAVIN3, CC2D1A, CCBE1, CCK, CCL22, CCL3, CCL5, CCN2, CCND2, CCNH, CDCA7L, CDH7, CFH, CHI3L1, CHL1, CHRM2, CHRNA3, CHRNA5, CHRNA7, CHRNB2, CHRNB4, CHST8, CLN6, CLOCK, CMYA5, CNIH4, CNP, CNR1, CNR2, COLEC12, COMP, COMT, CREB1, CREB5, CREBBP, CREM, CRH, CRHBP, CRHR1, CRHR2, CRP, CRTC1, CRY1, CRY2, CTLA4, CTNNB1, CTNND2, CUX1, CXCL1, CXCL5, CXCL8, CYB561D1, CYB5D2, CYP17A1, CYP19A1, CYP2C19, CYP2C9, CYP2D6, CYP2E1, CYTH1, DAO, DAOA, DBH, DCANP1, DDC, DDIT4, DEFB1, DEPDC7, DGCR2, DGCR6, DGCR6L, DGCR8, DIO1, DIO2, DIO3, DISC1, DLK1, DMD, DMRT1, DMRT3, DMTF1, DNMT1, DNMT3A, DNMT3B, DPP4, DRD1, DRD2, DRD3, DRD4, DSCAM, DSEL, DTNBP1, DTX3L, DUSP1, DUSP29, DVL3, ECE2, EDN1, EGF, EHD3, EHHADH, EIF2B5, ELOVL5, ENOX1, EPN1, ERBB3, ERBB4, ESR1, ESR2, ESRRG, ESS2, FAAH, FADS1, FADS2, FAF1, FASN, FAT4, FBXO31, FCGR2A, FCGR3A, FEM1B, FEV, FGF12, FGF2, FGF20, FGF22, FGF23, FGFR1, FHIT, FKBP4, FKBP5, FLCN, FMN1, FMR1, FNDC5, FOLH1, FOSB, FREM3, FTH1, FTL, FTO, GABBR1, GABRA2, GABRA3, GABRA6, GABRB1, GABRE, GABRG2, GABRR1, GABRR2, GAD1, GAD2, GAL, GALNT17, GALR1, GALR2, GALR3, GATA1, GATA2, GATA4, GCH1, GDNF, GFAP, GH1, GHRL, GJA1, GLO1, GLRA1, GLRB, GMIP, GMPR, GNAI2, GNAI3, GNAT2, GNB1L, GNB3, GPC3, GPC4, GPER1, GPHN, GPR158, GPR50, GPT, GPX1, GRIA1, GRIA2, GRIA4, GRIK2, GRIK3, GRIK4, GRIN1, GRIN2A, GRIN2B, GRK2, GRM2, GRM3, GRM4, GRM5, GRM7, GRM8, GSK3B, GSR, GSTP1, GSTT1, GTF2I, GUCY1A2, HCN1, HCN4, HFE, HNF1B, HOMER1, HSD11B2, HSPA4, HSPA6, HTR1A, HTR1B, HTR2A, HTR2C, HTR3A, HTR3C, HTR3D, HTR3E, HTR5A, HTR6, HTR7, ICAM1, IDO1, IFNA2, IFNAR1, IFNG, IGF1, IGF2, IGFBP1, IGFBP3, IL10, IL11, IL12A, IL17A, IL18, IL1B, IL1RAPL1, IL2, IL20RB, IL33, IL34, IL6, IL7, IMPA1, IRF8, ITGA11, ITIH1, ITIH3, ITIH4, ITPR1, KCNH5, KCNJ11, KCNK2, KCNS1, KCTD15, KIF1B, KL, KLF11, KMT2B, KYAT3, LAPTM4A, LCN2, LEP, LEPR, LGSN, LHPP, LIPG, LMX1B, LRP2, LRP8, LRRK2, LSAMP, LTBP1, LYSMD4, MAG, MANEA, MAOA, MAP1LC3B, MAP2K1, MAP2K5, MAPK1, MAPK11, MAPT, MAX, MC1R, MECP2, MEF2C, MFAP3L, MICU3, MIF, MMP10, MMP2, MMP7, MMP9, MOG, MPO, MRPL14, MTHFR, MTNR1B, MTOR, MUTYH, MYLIP, MYO10, MYT1L, NDFIP2, NDST3, NEGR1, NEIL1, NF1, NGF, NGFR, NKPD1, NLRP11, NLRP6, NLRP9, NOL4, NOS1, NOS1AP, NOS2, NOS3, NOTCH1, NPPA, NPS, NPSR1, NPY, NPY2R, NQO1, NR3C1, NR3C2, NRG1, NRGN, NRN1, NRXN1, NTF3, NTN1, NTRK2, NTRK3, NTSR1, NUCB2, NUDT12, NUDT19, NVL, OGG1, OLIG1, OPA3, OPRL1, OPRM1, OR7D4, OR8A1, OXT, OXTR, P2RX7, PARD3, PARP1, PARP15, PARP9, PAWR, PAX6, PCARE, PCDH1, PCDH17, PCLO, PCNT, PDCD5, PDE4B, PDLIM5, PDYN, PER1, PER3, PIAS1, PIEZO2, PKD1L1, PLA2G2A, PLA2G4A, PLP1, PNOC, PON1, PPARGC1A, PPM1F, PPOX, PPP1R1B, PRKCE, PRKCG, PRL, PRNP, PSEN1, PSMD9, PTEN, PTGDS, PTGS2, PTH2, PTH2R, PTPN5, PTPRD, PTPRG, PTPRR, PYCARD, RAPGEF3, RASA1, RASGEF1B, RBFOX1, RCL1, REEP5, REN, REST, RET, RFPL4A, RGS1, RGS2, RGS4, RGS9BP, RORA, RPS6KA2, S100A10, S100B, SAT1, SCHIP1, SCN1A, SDHA, SDHAF2, SDHB, SDHC, SDHD, SELP, SERPINE1, SGCE, SHBG, SHC4, SIGMAR1, SIRT1, SKA2, SLC10A7, SLC17A6, SLC17A7, SLC18A1, SLC18A2, SLC1A1, SLC1A2, SLC1A3, SLC25A37, SLC2A1, SLC30A1, SLC6A1, SLC6A15, SLC6A2, SLC6A3, SLC6A4, SLCO6A1, SLIT3, SMOX, SMPD1, SMS, SNAP25, SNCA, SOD1, SOD2, SOD3, SP4, SPATA13, SPECC1L, SPI1, SST, ST3GAL1, STK32B, STMN1, SYNE1, SYP, SYPL2, TAAR6, TACR1, TACR2, TBC1D25, TBX1, TCF4, TEF, TFAP2B, TGFB1, TH, THOC1, TIMP1, TIMP2, TMEM127, TMEM132D, TMEM161B, TNC, TNF, TNFAIP3, TNFRSF1A, TOGARAM2, TOX2, TPH1, TPH2, TREM1, TRPS1, TSC2, TSNAX, TSPO, TSTD1, TTC7B, TTR, TYROBP, UBE3C, UGT2B15, USP46, VCAM1, VDR, VEGFA, VHL, VWA5B2, VWF, WAC, WDR26, WDR7, WNT4, WT1, WWC1, XBP1, YWHAE, YY1, ZBTB20, ZCCHC14, ZNF34, ZNF804A, ZZEF1

Column: 12967_2020_Article_2509.nxml--Upregulated_genes
Caption: top of the up- and downregulated genes using STRING database. Ultimately, 129 nodes and **3**  Hub genes with different methodsCOL1A2COL2A1COL5A1COL12A1COL10A1COL6A3LUMPCOLCEASPNCOL24A1COL20A1COL21A1TNMD
Genes (17): ALDH1A3, CAPN6, CILP, COL6A3, CTLA4, CYP24A1, DLK1, DPT, EDN3, HES2, HMGA2, IGF2BP1, PRAME, PRG4, RHBG, SCARA5, TNMD

Column: 12967_2020_Article_2509.nxml--Unnamed_2
Genes (13): CA10, COL20A1, EGFR, GLRA3, GPR17, H1-4, HMX1, KLRC2, PCDH11X, PERM1, SEPTIN14, SLC29A1, TMPRSS2

Column: 12967_2020_Article_2509.nxml--MCC
Genes (20): ASPN, COL10A1, COL12A1, COL1A1, COL1A2, COL20A1, COL21A1, COL24A1, COL2A1, COL3A1, COL5A1, COL6A3, FAP, FBLN1, LUM, MFAP5, MKX, PCOLCE, TNMD, TNXB

Column: 12967_2020_Article_2509.nxml--DMNC
Genes (20): ASPN, COL10A1, COL12A1, COL1A2, COL20A1, COL21A1, COL24A1, COL2A1, COL5A1, COL6A3, DPT, FAP, FBLN1, LTBP1, LUM, MFAP5, PCOLCE, SCX, TNMD, TNXB

Column: 12967_2020_Article_2509.nxml--EPC
Genes (20): ASPN, COL10A1, COL12A1, COL1A1, COL1A2, COL20A1, COL21A1, COL24A1, COL2A1, COL3A1, COL5A1, COL6A3, FBLN1, GDF5, LUM, MFAP5, MKX, MSX2, PCOLCE, TNMD

Column: 12967_2020_Article_2509.nxml--Degree
Genes (20): ASPN, COL10A1, COL12A1, COL1A1, COL1A2, COL20A1, COL21A1, COL24A1, COL2A1, COL3A1, COL5A1, COL6A3, IGF2, LUM, MKX, MSX2, OPCML, PCOLCE, STMN2, TNMD

Column: 12967_2020_Article_2509.nxml--MNC
Genes (20): ASPN, COL10A1, COL12A1, COL1A1, COL1A2, COL20A1, COL21A1, COL24A1, COL2A1, COL3A1, COL5A1, COL6A3, FBLN1, LUM, MFAP5, MKX, MSX2, PCOLCE, STMN2, TNMD

Column: 12967_2020_Article_2509.nxml--Overlapped
Genes (13): ASPN, COL10A1, COL12A1, COL1A2, COL20A1, COL21A1, COL24A1, COL2A1, COL5A1, COL6A3, LUM, PCOLCE, TNMD
